Paper: PMC4480358 (part 3 of 5)
Source: Rummagene, which extracts columns of genes from supplementary tables. Genes are given as human symbols even where the study used another organism, and not in the table's order.

Column: pone.0127702.s003.xls-Welsh-Unnamed_1
Caption: each dataset using the t-test approach (the resulted list of genes is provided in **S3 Table**)  t-test result.List of genes resulted after applying t-test on each dataset. XLS contains six worksheets, for each dataset. Each worksheet is named according to the dataset name.(XLS)  Click here for additional data file
Genes (596): ABAT ABCC4 ABCF3 ABHD2 ACADSB ACLY ACSL3 ACSM1 ACSM3 ACTA2 ACTG1 ACTG2 ACTL6A ACY1 ADAM22 ADRB2 AFF1 AHCY AHDC1 AHNAK2 AIMP2 AK2 AKAP13 AKR1A1 AKR1B1 ALDH1A3 ALDH3B1 ALG3 ALG8 AMACR ANAPC5 ANGPT1 ANKHD1 ANKMY2 ANXA2 ANXA3 ANXA5 AP1B1 AP2S1 AP3D1 APOBEC3C APOE APRT ARCN1 ARF4 ARFGAP3 ARFIP2 ARPC3 ASB1 ATP11B ATP1A2 ATP2A2 ATP2B4 ATP5MC1 ATP5MF ATP6AP1 ATP6V0B ATP6V1F ATP6V1G1 ATRIP ATXN7L1 AXL B4GALT3 BAIAP2 BAZ1A BBS4 BBS9 BCAM BCAT2 BCS1L BDH1 BICD1 BIK BLTP2 BMPR1B BOLA2B BPHL BSCL2 BTN2A1 CACNB2 CADM1 CALR CAMK2G CAMKK2 CANX CAP2 CAV2 CBS CBX7 CCND2 CCT2 CCT3 CCT5 CCT8 CD2AP CDC50B CDS1 CHPF CIC CILK1 CLDN8 CLTB CLU CNPY2 COASY COBLL1 COL16A1 COL18A1 COL4A5 COL4A6 COL6A1 COPB1 COPB2 COPE COX17 COX5A COX5B CPD CRIM1 CRTAP CXADR CYB561D2 DAAM2 DAP DAPK1 DDAH2 DDB2 DDHD2 DDOST DDX49 DEAF1 DEGS1 DESI2 DHCR24 DHRS7 DMAC2L DMPK DNASE1L1 DNPH1 DOP1B DSC2 DST DSTN EEF1E1 EEF1G EEF2 EFEMP2 EIF2B4 EIF3B EIF3CL EIF3I EIF3M EIF4A1 EIF4E2 EIF4EBP2 ELMO1 ELOB ENTPD5 ENTPD6 EPCAM EPHB4 EPRS1 ERBB3 ERCC1 ERP29 ETFA EXTL3 EZH1 F2RL1 FAM120A FASN FBLN5 FBP1 FCGRT FGF2 FGFR1 FGFR2 FHL1 FHL2 FIBP FKBP2 FKBP4 FLNA FNBP1L FOXA1 FOXD1 FOXN3 FPR1 FUCA1 FZD7 GALNT3 GANAB GAS1 GAS6 GDF15 GFPT1 GGCT GLB1L2 GLT8D1 GMDS GNA11 GNAI2 GNB2 GNE GNG5 GORASP2 GPAA1 GPC4 GPM6B GPR161 GPR3 GRIK2 GRSF1 GSK3B GSTM3 GSTP1 GTF2A2 GTF3A GTF3C1 GUCA1B GUSB H1-2 H2AC16 H2AC18 H2AC8 H2BC12 H2BC14 H3C4 H4C9 HACD2 HAT1 HDAC1 HDLBP HEBP2 HECTD4 HLF HMG20B HNRNPA1 HNRNPA2B1 HNRNPC HNRNPH3 HOMER2 HOXA9 HOXC6 HPN HSBP1 HSD17B10 HSD17B4 HSP90B1 HSPA5 HSPA9 HSPB2 HYOU1 IARS1 IARS2 IK IL10RB IMPDH1 IMPDH2 IQGAP2 ISCU ITGA8 ITGA9 ITSN2 JMJD6 KCNB1 KCNJ8 KDELR1 KDELR2 KIF2A KLHL21 KLK2 KLK3 KRT18 KRT8 LAGE3 LAPTM4A LARP4B LARS2 LCP1 LDB3 LDHB LIMK2 LMAN2 LPCAT3 LRIG1 LSR LSS LYPLA1 LYPLA2 MAGED1 MANF MAP2K2 MAP7 MAPK6 MAPKAPK3 MARCKSL1 MBOAT2 MCCC2 MDC1 MEIS2 MGMT MGST2 MIA3 MICAL3 MICU2 MIF MINPP1 MIOS MLEC MOGS MOXD1 MPC2 MPI MPRIP MRPL12 MRPL3 MRPL40 MRPS12 MTHFS MYH11 MYL6 MYL9 MYLK MYO10 MYO1B MYO6 MYOF MYRIP NAAA NACA NBL1 NCSTN NDN NDUFA2 NDUFAF3 NDUFB1 NFATC3 NHP2 NME1 NME2 NME3 NMT1 NONO NPTN NPY5R NREP NRG1 NRIP1 NSF NUP210 NUPR1 OAT OAZ1 OCEL1 OPTN ORC5 OS9 P2RX4 P4HB PABPC1 PAFAH1B1 PAFAH1B3 PAICS PAK2 PALLD PARK7 PCBD1 PCCB PCSK6 PDCD6 PDE3B PDIA4 PDIA5 PDIA6 PDLIM5 PDLIM7 PDXDC1 PEG3 PER2 PEX7 PFKM PGD PGRMC1 PHF8 PIN1 PKD1 PKD2 PKP3 PLAGL1 PLP2 PLPP1 PLS3 POLD2 POLD4 POLR2H PPIA PPIB PPM1A PPM1H PPP1CA PPP2R5C PRDX2 PRDX4 PRKCA PRKCB PRKCD PRKCSH PRKG1 PRNP PRPF31 PRSS8 PSIP1 PSMA4 PSMA5 PSMB5 PSMB7 PSMD3 PSME2 PTBP1 PTOV1 PTPN13 PTPN22 PTPRN2 PTS PYCR1 RAB11A RAB4A RABGAP1L RABIF RACK1 RAP1GAP RASGRF1 RBCK1 RBM38 RBM4 RBPMS RCN1 REEP1 REPS2 RFC5 RFK RGL2 RGN RGS10 ROR2 RP2 RPIA RPL13A RPL19 RPL28 RPL29 RPL31 RPL37 RPLP0 RPN1 RPN2 RPP40 RPS18 RPS4Y1 RRAS RTN1 RUVBL1 RUVBL2 RXYLT1 SAT1 SBSPON SCP2 SCRN1 SEC13 SEC16A SEC23A SEC23B SEC61B SEC61G SEL1L SEPHS2 SERINC5 SERP1 SERPINB6 SFSWAP SGMS1 SH3BGRL SHANK2 SHC2 SIM2 SLC12A4 SLC16A5 SLC19A1 SLC25A4 SLC25A6 SLC27A2 SLC29A1 SLC2A4 SLC35B1 SLC39A7 SLC7A1 SLC9A6 SMARCA4 SMPD1 SND1 SNX1 SPARCL1 SRF SRP19 SRP54 SRP72 SSR2 SSR4 ST14 ST6GALNAC2 ST7 STAT5B STEAP1 STK24 STK39 STXBP2 SUPT6H SYNGR2 SYNJ2 TAGLN TARS1 TASOR TBC1D1 TBL2 TCP1 TGFB2 TGFBR2 THAP12 TMBIM6 TMED10 TMED2 TMED3 TMED5 TMED9 TMEM47 TMSB15A TMT1A TOM1L1 TOMM34 TOP1 TOR1B TPM1 TPP1 TRAF2 TRAF3IP2 TRAP1 TRAPPC6A TRIB1 TRIM22 TRIM27 TRIP6 TRPC1 TSPAN1 TTC39A TTK TUBA4A TUBB2A TUBB3 TUBB4B TUFM TUSC3 TXN TXNL4A UAP1 UBA1 UBB UBE2J1 UBE2N UCHL3 UCK2 UGDH UNC13B UQCRH USP12 USP33 UTP18 VBP1 VDAC1 WDR43 WDR45 WSB2 WWC1 YARS1 YIF1A YIPF1 YIPF3 YWHAQ ZMPSTE24 ZMYM2 ZNF146 ZNF217 ZNF22 ZNF516 ZNF677 ZNHIT1

Column: pone.0127702.s003.xls-Uma-Unnamed_1
Genes (548): A4GALT ABCA2 ABCA3 ABCC4 ABHD2 ACACA ACSL3 ACSM1 ACSM3 ACTG1 ADAMTS9 ADCY5 ADPGK ADRB2 AGFG2 AGGF1 AGMAT AGPAT3 AGR2 AGR3 AGRN AIFM2 AMACR ANAPC5 ANK3 ANKHD1 ANKZF1 ANO7 ANP32A ANXA2 AOAH AP2B1 ARFGEF3 ARFRP1 ARHGAP23 ARHGAP27 ARHGAP45 ARHGAP8 ARHGEF26 ARID1A ARL6 ARL6IP1 ATAT1 ATF3 ATP11B ATP5F1D ATP6V0E2 ATP7B ATP8A1 ATP8B3 AURKA AZIN1 B3GAT1 BAIAP2 BBS4 BCAM BCAS1 BCL11B BCL2L1 BDH1 BICD1 BICDL1 BMPR2 BNIP2 BPTF BRAT1 BRD2 BRD3 BTG2 CACNA1C CACNA1D CAMKK2 CAMSAP3 CANT1 CBR4 CBX4 CCDC57 CCL3 CCL4L2 CCL5 CCN1 CCN2 CCND1 CCNI CCNL2 CD247 CD3D CD59 CD63 CD69 CDK17 CDK19 CDK6 CELSR3 CENPM CEP95 CFAP57 CFAP70 CFDP1 CGN CHAF1A CHDH CHPF CISD3 CKS2 CLDN3 CLDN4 CLDN7 CLN6 CMKLR2 CMSS1 CMTM4 CNN3 CNNM3 CNTN3 COQ7 CRACR2B CREB3L1 CRISP3 CSK CSPG4 CTNND2 CXCR4 CYB561A3 CYB5A DAPK1 DCAF7 DCAKD DDAH1 DDT DEAF1 DNAJB1 DOP1B DTNBP1 DTYMK DUS1L DUSP1 DUSP2 DUSP8 DYNLT2B E2F5 EEF1A1 EEF2 EGR1 EGR2 EGR3 ELF3 ELP2 EMB EMCN ENC1 ENTPD5 ENTREP1 EPB41L4B EPCAM ERBB3 ERG ERGIC1 ESRP2 ETS2 EVL F2R F3 F5 FAAH FAM111A FAM117B FASN FAT1 FBP1 FBXO11 FCAR FEV FHIP1B FHL2 FKBP4 FMO5 FOS FOSB FOXP1 FOXP2 FRMPD4 GAA GALNT1 GALNT3 GAS1 GATA2 GBP2 GCNT1 GGT1 GJA5 GLCCI1 GLO1 GNAS GNPNAT1 GOLM1 GOLPH3 GPR160 GRIK5 GSK3B GSPT1 GSTP1 GTPBP1 H3-3A HDAC1 HECTD4 HID1 HLTF HMG20B HNRNPD HPN HTN3 HYAL1 ICAM3 IER2 IFFO1 IFI27 IFITM3 IFT27 IK IL5RA IL7R INHBB INPP1 ITPR3 IVD JUN JUNB JUND KCMF1 KCNJ8 KCNT2 KCNV1 KDELR1 KDELR2 KDM6B KIAA0319L KIF11 KIF13B KLF1 KLF6 KLHL23 KLK3 KMT2C KRT85 KXD1 LAPTM4B LDHB LENG8 LFNG LHB LMLN LRBA LRRC56 LRRC75B LRRC8A LRRC8E MAD2L1 MAGED1 MAN1B1 MAP1LC3B MAP3K5 MAP3K6 MAP7 MAP9 MARCKSL1 MARVELD2 MAST4 MAZ MCF2L MCL1 MCOLN2 MEN1 MIDN MOCS2 MORF4L2 MPC2 MPND MRPS34 MRTO4 MS4A8 MSN MTMR3 MXD4 MYC MYEF2 MYL5 MYO6 MYRF MZF1 NBPF11 NCALD NCOR2 NDRG1 NDUFA6 NECAB3 NFKBIZ NFYA NHERF1 NME3 NME4 NMRAL1 NOA1 NPDC1 NR4A1 NR4A2 NSMCE1 NUMA1 NUP210 OCLN OCRL OGT OTUB2 PABPC1 PABPC1L PAFAH1B1 PAK4 PARG PATZ1 PBK PCBP1 PCBP2 PCCB PCDHA11 PCDHB3 PCED1A PCLAF PCNX2 PCSK6 PCTP PCYOX1L PDE3B PDGFC PEX10 PGAM1 PGAP2 PGAP6 PGLS PHF8 PHKA2 PIEZO1 PILRB PKMYT1 PLA1A PLA2G7 PLAGL1 PMS1 PNPLA7 PPM1H PPP2CB PPP2R2D PPP3CA PRDX1 PRKAR1A PROP1 PRPF38B PRPSAP1 PRSS8 PSMB6 PSMD12 PSME4 PTP4A2 PTPN18 PTPRN2 PTRHD1 PYCR1 PYCR3 PYGL PYGO1 PYROXD2 QRICH1 RAB17 RAB6A RACK1 RALGAPA2 RAP1GAP RARRES1 RASD1 RBM39 RCC2 RCN2 REPS2 RFX3 RGL2 RGS10 RNF19A RNF213 RNF44 RORC RPL11 RPL13A RPL22L1 RPL24 RPL27 RPL28 RPL29 RPL30 RPL32 RPL36 RPL36A RPL37 RPL37A RPL41 RPLP0 RPS10 RPS17 RPS18 RPS20 RPS21 RPS24 RPS28 RPS29 RPS4X RPS4Y1 RPS6KA2 RYBP SACK1H SAMD13 SAMD4B SAMD5 SAPCD1 SAPCD2 SART1 SAT1 SCAMP5 SCARB1 SERINC5 SETD7 SF1 SGCE SGMS1 SGSM2 SH3RF1 SH3YL1 SHBG SHC1 SIM2 SIPA1L3 SLAMF1 SLC17A5 SLC19A1 SLC1A2 SLC25A10 SLC25A29 SLC25A33 SLC25A39 SLC25A40 SLC25A6 SLC26A2 SLC2A4RG SLC35A3 SLC35E2B SLC37A1 SLC44A5 SLC4A4 SMAD3 SMAD7 SMIM1 SMIM12 SMOX SMURF2 SNRNP70 SOX18 SOX4 SPAG5 SPART SPATA17 SPATA2L SPIN4 SPON2 SPRYD4 SRGAP2 ST14 STAP2 STAT3 STIL SYN2 TARBP1 TBC1D16 TESK2 TFAP2A TFF3 TGM3 THOC5 TIA1 TLCD3B TMCC1 TMED4 TMEM106C TMEM119 TMEM154 TMEM45B TMEM87A TMOD3 TMSB15A TNFRSF14 TNFRSF1A TOB2 TOX TOX4 TP53I11 TP53INP1 TRAF4 TRAF7 TRIB1 TRIM62 TRPM4 TSPAN1 TSPAN13 TSPAN6 TTLL12 TUBA4A TUT7 UBE2E3 UBE2H UBE2I UBR1 UCHL5 UGDH ULK3 UTP4 VAV2 VMP1 VPS37B VTA1 VWF WDR1 WEE1 WFDC8 XRN1 ZC2HC1A ZC3H12A ZFP28 ZFP36 ZMIZ2 ZMYM2 ZNF101 ZNF154 ZNF404 ZNF525 ZNF667 ZNF704 ZNF8 ZNF814 ZNF875 ZNF91 ZRANB2 ZWINT

Column: pone.0127702.s003.xls-Singh-Unnamed_1
Genes (519): ABCC8 ABHD14A ABL1 ACKR3 ACLY ACOX2 ACSL4 ACSM1 ACTL6A ACVRL1 ADAM19 ADCY3 ADGRL2 ADH1C AFAP1 AGR2 AHNAK2 AIMP2 AK1 AKR1A1 ALCAM ALDH1A3 AMACR AMD1 ANGPT1 ANGPTL2 ANKS1A AOX1 APBA2 APBB1 APOBEC3C APOBEC3G ARFIP2 ARHGAP1 ARHGAP8 ARL6IP1 ARPC3 ASPA ATP1A2 ATP2C1 ATP6V0E2 ATP6V1C1 ATP6V1G1 ATRNL1 BAZ1A BCL11A BCL2 BDNF BIK BIN1 BMP5 BOLA2 BOLA2B C14orf132 C4A C7 CA3 CACNA1C CADM1 CAMKK2 CAND2 CANX CCDC69 CCSER2 CCT3 CCT5 CD200 CDC5L CDK7 CDKN1C CEP170 CES1 CFD CFH CHN1 CHRFAM7A CHST15 CHST3 CKS1B CLDN3 CLDN4 CLDN8 CLEC3B CLIP2 CLIP3 CNPY2 COBLL1 COL13A1 COL14A1 COL17A1 COL4A5 COL4A6 COLGALT2 COX5A CROT CRYAB CSH1 CTNNAL1 CX3CR1 CXCL13 CYLD CYP1B1 CYP3A4 CYP3A5 DAAM2 DDOST DDT DEAF1 DENND2B DHCR24 DMPK DNAJB5 DNPH1 DPT DYRK2 DZIP1 ECM2 EDRF1 EEF1A2 EEF1E1 EFEMP1 EFEMP2 EFNA1 EFNB1 EFS EIF4EBP2 ELF4 ELMO1 EMP3 ENO2 ENTPD6 EPB41L3 EPCAM ERBB3 ERG ETV5 F10 FAAH FAM107A FAM171A1 FASN FBLN2 FBP1 FBXL2 FBXL7 FCHSD2 FEZ1 FGFR1 FH FLRT2 FMOD FOLH1 FOXA1 FOXF2 FRRS1L FSCN1 FXYD1 FYN G0S2 G3BP2 GADD45G GATA3 GATM GBP1 GBP2 GCNT1 GDF15 GFUS GGCT GLO1 GMDS GNAO1 GNG5 GPM6A GPM6B GPRC5B GPX3 GRK5 GSTM1 GSTM3 GSTM5 GUCY1A1 GUSB H2AC15 H2BC11 H2BC12 H2BC14 H3-3A HEBP2 HEPH HLA-DMB HLF HOMER2 HOXB13 HPN HSBP1 HSD11B1 HSD17B4 HSPA2 HSPA8 HSPB2 HSPD1 HSPE1 ICA1 ICAM2 ID4 IFFO1 IFNGR2 IGBP1 IGF2 IGSF1 IL11RA IMPDH2 INPP1 INPP5D IQCK IQGAP2 IRF7 ISLR ITGA1 ITSN1 JADE2 JAM3 JUNB KAZALD1 KAZN KCNH2 KCNJ15 KCNK3 KCNMB1 KCNN4 KCNS3 KCTD7 KDR KHSRP KIAA0513 KIFC3 KLF6 KLK3 KPNA4 KRT18 LAMA2 LARGE1 LCNL1 LDB3 LDHA LMO3 LPCAT3 LRBA LRIG1 LRRC17 MAL MAMLD1 MAP1B MAP3K8 MAPK3 MAPK6 MAPKAPK3 MARCKSL1 MAST3 MB MBOAT2 MCCC2 MCF2L2 MCM3 ME1 METTL3 MGST2 MICAL2 MID2 MIOS MKNK1 MMP23B MOGS MORN1 MPC2 MPHOSPH6 MPI MRPL23 MRPL3 MTHFD2 MTMR11 MTMR9 MUTYH MYDGF MYO6 NAV3 NBPF8 NCALD NCAM1 NDUFV2 NECAB3 NELL2 NFATC4 NID1 NID2 NLRP3 NME1 NME2 NMT1 NOP16 NPY NR3C2 NTRK3 NUCB2 NUDT3 NUP210 ODC1 OLFML1 OPTN P4HB PAICS PAK1 PALM PCCB PCDHGA10 PDE4DIP PDGFRA PDIA3 PDIA4 PDIA5 PDLIM5 PEG3 PENK PGAP1 PHYHIP PITX1 PLA2G7 PLEKHA7 PLP2 PLPP2 PLS3 PMM2 POLD2 POLR1F POLR2H POSTN PPEF2 PPIB PPM1H PPP1R3C PRDX4 PREPL PRKCA PRKCB PRPF31 PRPF8 PSMB7 PTGDS PTGIS PTP4A3 PTPRG PTPRN2 PYCR1 QSOX1 RAB22A RAP1GAP RARB RBCK1 RBM4 RBP1 RBP4 RCAN2 RECK RFK RGL1 RGN RGS10 RGS19 RHOBTB1 RIMBP2 RIMS3 ROR2 RPL13A RPL14 RPL18A RPLP0 RPS2 RPS28 RPS4Y1 RPS7 RUNX1T1 RYR2 S100A4 SAP18 SAP30 SAT1 SAXO6 SBSPON SCARB2 SCGB1A1 SDC3 SEC61B SEC61G SEL1L3 SERINC5 SERP1 SERPINA5 SERPINB5 SERPINE2 SERPINF1 SGCD SH3GLB1 SH3YL1 SIM2 SIN3B SIPA1L1 SLC10A3 SLC11A2 SLC16A5 SLC25A17 SLC25A6 SLC39A6 SLC43A1 SLC4A4 SLC7A1 SLIT3 SMAD6 SMARCC1 SNCG SND1 SNRPB SNRPE SNX7 SOX4 SPART SPOCK3 SPON1 SRD5A2 SRPX SSR2 ST14 ST3GAL1 STAC STAT5A STAT5B STEAP1 STK38L STK39 STT3A STX2 SV2A SYNGR1 SYNGR2 SYNPO SYT1 TACSTD2 TAF9 TASOR TBC1D2B TERF1 TFE3 TFPI TGFB1I1 TGFB2 TGFB3 TGFBR3 THBS4 THRA TM7SF2 TMED3 TMEM106C TMEM123 TMEM158 TMEM87A TMSB15A TNFRSF14 TNFSF10 TNFSF12 TNNC2 TP63 TPGS2 TPST1 TPT1 TRAF1 TRAF5 TRAK1 TRANK1 TRAPPC6A TRG TRO TRPC1 TRPV6 TSPAN1 TSPAN7 TSPAN8 TSPOAP1 TTC28 TTLL12 TUBB2A TXN TXNL4A UAP1 UBE2L3 UCHL1 UCK2 UGDH ULK2 USO1 USP11 VSTM4 VWA5A WBP4 WFDC2 WIF1 WNT2 WSB2 WWC1 XBP1 YARS1 ZBTB1 ZBTB18 ZMPSTE24 ZNF146 ZNF175 ZNF217 ZNF423 ZNF516 ZNF593

Column: pone.0127702.s003.xls-L-3289-Unnamed_1
Genes (543): AARS1 ABCG2 ACAA2 ACACA ACADSB ACSL4 ACSS3 ACTA2 ACTG2 ACTN4 ADAM19 ADAMTS1 ADAMTSL2 ADD3 ADGRA2 ADGRL2 ADH5 ADSL AGPAT3 AGPS AHDC1 AHR AJUBA AKAP12 ALAD ALDH1A2 ALDH1B1 ALDH2 ALDH3A2 AMACR AMOTL2 ANAPC5 ANKMY2 ANO6 ANP32E ANTXR2 ANXA4 AOPEP AOX1 APEX1 APOBEC3C APOE AQR ARFGEF3 ARHGAP29 ARHGAP32 ARHGEF26 ARID3A ARSJ ATP11B ATP1A2 ATP2A2 ATP2B4 ATP5MC2 AURKA BDH2 BEND3 BST1 C12orf75 C14orf119 C1QTNF5 CACNA1D CALD1 CALM1 CAMKK2 CAP2 CAPRIN1 CASP1 CASP7 CAV1 CAV2 CAVIN1 CBX3 CCDC125 CCDC50 CCDC69 CCDC88A CCSER2 CD200 CDC14B CDC42EP3 CDCA8 CDIN1 CDK7 CDKN1C CDX2 CELF2 CETN2 CFL2 CHST15 CHST2 CHST3 CLIC4 CNN2 CNRIP1 COL17A1 COL4A1 COL4A6 COL9A2 COPZ2 CORO1C COX7A1 CPA6 CPM CPNE1 CPQ CPT1B CRABP2 CRISPLD2 CRKL CRTAP CRYAB CRYL1 CSRP1 CSTA CTF1 CTSB CXCL14 CYFIP2 CYP3A5 CYP4B1 DCAF12 DCAF6 DCAF7 DCBLD2 DDR2 DENND2B DGLUCY DKK3 DMD DNAH14 DNAJB5 DNAJC10 DNAJC15 DPH3 DPYSL3 DUSP18 DUSP3 DZIP1 EARS2 ECI2 EDEM3 EDN3 EDNRA EDNRB EEF2 EFEMP1 EFNA5 EFS EIF1B EIF2AK1 EMB ENAH ENC1 ENY2 EPAS1 EPB41L2 EPB41L4B EPCAM EPS8 ERAP1 ESRP2 EYA4 F2R F2RL2 F5 FADS2 FAM107A FAT2 FAT3 FBP1 FCGRT FCHSD2 FERMT2 FEZ2 FGFR1OP2 FGFR2 FGFR4 FHL1 FHL2 FILIP1L FLNC FNBP1L FNIP2 FOSL2 FOXO1 GABRE GABRG2 GALNT3 GARRE1 GAS1 GATA3 GCC2 GJA1 GJB1 GLIPR1 GLYATL1 GNG11 GNL3 GPM6B GPR160 GPR161 GPRC5B GPX3 GSE1 GSTM2 GSTM4 GSTM5 GSTP1 H2AC25 HDHD5 HECTD4 HFE HID1 HLA-A HMGN3 HMGN4 HPN HSPB8 IARS1 ICA1 ID4 IFI16 IFRD1 IL15RA IMPDH2 IRAG1 ITGA2 ITGA5 ITGA9 ITGB8 ITM2C ITSN1 JADE1 JAK1 JAZF1 JMY KANK1 KCNAB1 KCNB1 KCNMB1 KCTD9 KDM6A KDSR KIF1B KLF10 KLHL5 KPNA1 KPNA3 KRT15 KRT17 KRT23 KRT5 LAMA4 LAPTM4A LARGE1 LCLAT1 LDAH LDB3 LGALS3 LGALS3BP LHFPL2 LMO4 LPIN1 LPP LRATD2 LRP4 LSAMP MAL MAL2 MAP1B MAP3K20 MAP7 MAP7D3 MARVELD2 MAST4 MAZ MBNL2 MBOAT2 MCAM MDFI ME1 MED6 MEIS2 MET MGST3 MICOS10 MLPH MON1B MPC2 MPZL2 MR1 MRPL42 MRPS33 MSN MSRB3 MTARC1 MTHFD2 MTX2 MXRA7 MYADM MYCBP2 MYL6 MYL6B MYL9 MYLIP MYLK MYO1B MYO6 MYO9B MYOF NACA NAP1L5 NASP NAV2 NDUFAF4 NEDD4 NEXN NFXL1 NID1 NIT2 NLN NME1 NOA1 NPR3 NPTN NSD2 NT5E NTRK2 NUCB1 NUDT3 NUDT9 OAT OGFRL1 OGN OGT OLFML2A OSTM1 PADI2 PAFAH1B1 PAICS PAQR8 PARD6G PARM1 PARVA PBX1 PCOLCE2 PCP4 PCSK6 PDLIM5 PDLIM7 PDPN PELO PEX12 PGBD1 PGM5 PHACTR2 PHF8 PHLDA1 PJA1 PKIB PLCL1 PLN PLP2 PLPP3 PLS3 PMP22 PNMA1 POLR2H POLR3GL PPARGC1A PPAT PPIC PPP1R12A PPP1R12B PPP2CB PREP PRKACG PRKCA PRMT6 PRRX1 PRTFDC1 PSMA7 PSMB9 PTP4A2 PTPN14 PTRHD1 PYCR1 PYGL RAB22A RAB34 RAB3IP RABGGTB RACK1 RALGAPA2 RAP1A RASL12 RBFOX2 RBMS2 RBMS3 RBPMS RCAN1 RFC5 RGCC RGS10 RILPL2 RMI1 RNASEH2B RND3 ROCK2 ROPN1L RPL35A RPS15 RPS15A RPS7 RPS8 S100A1 S1PR3 SAMD5 SCARA3 SCGB1A1 SCHIP1 SCPEP1 SCRG1 SCUBE3 SEC16A SEC22C SEC23A SERPINB1 SERPINB5 SERPINF1 SFN SGCB SH3BGR SH3GLB1 SH3PXD2A SH3PXD2B SH3RF1 SIK3 SIM2 SIN3B SIX4 SLC14A1 SLC16A2 SLC24A5 SLC25A4 SLC25A6 SLC2A4 SLC43A1 SLC44A1 SLC7A11 SLMAP SMAD3 SMARCC1 SMTN SNAI2 SND1 SNX10 SNX22 SORBS1 SORBS2 SOX4 SPART SPINT1 SPOCK1 SPON1 SPTAN1 SRI SRPX ST6GALNAC2 STAT5B STK26 STK36 STK39 SUPT3H SVIL SYNPO2 TACC1 TAF1D TAF3 TAGLN TARP TASOR TCEAL4 TCF4 TCF7L1 TENM2 TGFB2 TGFB3 THBS4 THY1 TIMP2 TM2D3 TMA16 TMEM106C TMEM123 TMEM130 TMEM144 TMEM268 TMEM45B TMEM47 TMEM64 TMEM97 TNC TNFRSF21 TOP2A TOR1AIP1 TOX3 TP53INP1 TPM1 TPM2 TRIM27 TRIM33 TRIP6 TRNT1 TRPS1 TSPAN13 TSPAN2 TSPAN7 TUBE1 UAP1 UBE2E3 UBE2I UBE2QL1 UBFD1 UCK2 UGT1A1 USP11 VAPA VAV3 VCL VPS37A WBP4 WWTR1 YAP1 ZBTB4 ZC3H13 ZFAND2B ZMYND8 ZNF217 ZNF324 ZNF350 ZNF516

Column: pone.0127702.s003.xls-L-3044-Unnamed_1
Genes (551): ABCG2 ACAA2 ACSF2 ACSS3 ACTA2 ACTG2 ADAMTS1 ADAMTSL2 ADCY2 ADD3 ADGRL2 AIFM2 AIMP2 AKAP12 ALAD ALDH1A2 ALDH2 ALDH3A2 AMACR AMT ANG ANGPT1 ANK3 ANO6 ANP32E ANTXR2 ANXA1 AOX1 AP4S1 APEX1 AQP3 ARHGEF25 ARID3A ARMCX1 ARRB1 ARSJ ATP1A2 ATP2A2 ATP2B4 B3GAT1 BCL11A BDH2 BEX1 BICD1 BMERB1 BNC2 BUD13 C12orf75 C14orf119 C1QTNF5 C3orf70 CA14 CACHD1 CACNA1D CALD1 CAMKK2 CAP2 CAPG CAPN6 CASP7 CAV1 CAV2 CAVIN1 CAVIN2 CBX3 CCDC50 CCDC68 CCK CCND1 CCSER2 CD109 CD200 CD40 CD47 CD59 CDC42EP3 CDC42EP4 CDCA7 CDIN1 CDK5 CDKN1B CDKN1C CELF2 CETN2 CFL2 CHRDL1 CHST15 CHST2 CHST3 CLDN1 CLDN7 CLIP3 CLMP CMTM4 CNIH4 COL16A1 COL17A1 COL4A1 COL4A5 COL4A6 COL5A3 COL6A1 COL6A3 COL9A2 CORO1C COX16 COX20 COX7A1 CPA6 CPED1 CPM CREB3L1 CRISP3 CRISPLD2 CRYAB CSRP1 CSRP2 CTF1 CYP27A1 CYP3A4 CYP3A5 CYP4B1 CYP4V2 CYTH3 CYTL1 DBNDD2 DCAF7 DCUN1D4 DDR2 DENND2B DERA DIDO1 DKK3 DMD DMKN DNAAF2 DNAH5 DNAJB5 DNAJC10 DPT DPYSL3 DST DTNA DUSP3 E2F5 ECE2 EDNRA EEF2 EFEMP1 EFNA5 EFS ELF4 ENAH ENC1 EPAS1 EPCAM EPHB1 EPM2A ERAP1 ERG ESRP2 ESYT2 EXT1 FABP3 FADS1 FADS2 FAM107A FAM217B FASN FAT2 FBXL7 FERMT2 FGD6 FGFR2 FHL1 FHOD3 FNBP1 FNIP2 FOXF1 FOXO1 FRMD6 FZD1 FZD7 GABARAPL1 GABRG2 GAL GARRE1 GAS1 GATA3 GATM GBP1 GCNT1 GDF15 GJA1 GJB1 GJC1 GLI3 GLYATL1 GMNN GNG11 GNL3 GPM6B GPR160 GPR161 GPRC5B GSTM2 GSTM4 GSTM5 GSTP1 GUCY1A1 HEPH HFE HIF3A HLF HMGCS1 HMGN4 HS3ST3A1 HS3ST3B1 HSPB8 ID3 ID4 IGF1 IGF2 IMPDH2 INAVA INKA2 INPP5E IP6K3 IRAG1 IRF7 ISL1 ITGA9 ITGB8 JAZF1 JPH4 JTB KANK1 KANK2 KCNAB1 KCNMB1 KCTD9 KDM5A KIF9 KIFAP3 KLF5 KLHL5 KRT13 KRT17 KRT23 KRT5 L3MBTL4 LAD1 LAMB3 LDAH LDHB LGALS1 LGALS3BP LHFPL2 LIX1 LIX1L LMO4 LPAR1 LPCAT2 LPP LRATD2 LSAMP MAGI2 MAMLD1 MAOB MAP1A MAP1B MAP1LC3B MAP3K20 MAPRE1 MAST4 MAT2B MBNL2 MBOAT1 MCAM ME1 MECOM MEIS2 MET MGAT4A MOCS1 MON1B MPP2 MR1 MROH2B MSRB3 MT1B MT1F MT1G MT1H MT1X MT2A MT3 MTHFD2 MTMR11 MTRF1 MYADM MYC MYL6 MYL9 MYLK MYO6 MYOF NAT1 NAV3 NCAM1 NDC80 NDNF NEFH NEURL1B NEXN NFIA NID1 NIPAL3 NLGN4X NME1 NOA1 NOP53 NOPCHAP1 NPR3 NPTN NT5E NTN4 NTRK2 NUAK1 NUDT10 NUDT3 NYNRIN OGN OPTN PABPC4 PAK1 PALLD PAQR3 PARD6G PARM1 PBX1 PCCB PCDH18 PCDH9 PCP4 PCSK6 PDE5A PDPN PELO PEMT PERP PFDN6 PGAP4 PGM5 PHACTR2 PIK3R1 PJA2 PLA1A PLEKHA2 PLEKHH2 PLIN3 PLN PLP2 PLS3 PMP22 PNMA1 POGLUT3 POLR1E POLR2H POPDC2 PPARGC1A PPIC PPP1R12A PPP1R12B PPP3CC PRKCA PRR15 PRTFDC1 PRXL2A PSMA7 PTGIS PTPN14 PTPN21 PWWP2B PYCR1 PYGL RAB17 RAB9B RALGAPA2 RAP1A RARB RASL12 RBFOX2 RBMS2 RBMS3 RBPMS RBPMS2 RCAN1 RCAN2 RCL1 RGN RHBDD1 RND3 RNF128 ROPN1L RPL12 RPL14 RPL22L1 RPL34 RPL35 RPL35A RPL6 RPS15 RPS24 RPS25 RPS7 RPS8 RRP9 S100A10 S100P S1PR1 S1PR3 SAAL1 SAMD4A SAMD5 SCARA3 SCD SCNN1A SCPEP1 SEC23A SELENBP1 SEMA6C SEMA6D SERF2 SERPINF1 SFN SGCB SGCE SGTB SH3BGRL2 SH3GLB1 SH3PXD2B SH3RF1 SHMT2 SIM2 SIN3B SLC14A1 SLC16A2 SLC25A6 SLC2A5 SLC43A1 SLC4A5 SLMAP SLPI SMAD3 SMPDL3B SMTN SNAI2 SNCG SNX1 SNX22 SORBS1 SORBS2 SOX4 SOX5 SPART SPINT1 SPMIP5 SPOP SRM SRPX SSPN ST6GALNAC2 ST8SIA1 STARD4 STAT5B STK26 STOM SVIL SWAP70 SYNM SYNPO2 TACC1 TAF1D TAGLN TARP TASOR TBX4 TCF7L1 TCN2 TFB2M TFCP2L1 TGFA TGFB3 TGFBR3 TIMCC TIMP3 TLR3 TM7SF3 TMEM144 TMEM158 TMEM169 TMT1A TMX4 TNC TNFRSF21 TNS1 TNS4 TOP6BL TP53INP1 TP53INP2 TP63 TPM2 TRAF3IP2 TRIM23 TRIM29 TRIP6 TRPS1 TSHZ3 TSPAN11 TSPAN13 TSPAN2 TSPAN7 TSPAN8 UAP1 UBE2I UBE2QL1 UBXN10 UCK2 UGT1A1 VAPA VCL VPS37A VSIG2 VSNL1 VWA5A WDR72 WDR81 WWP2 WWTR1 YRDC ZBTB4 ZC3H13 ZNF3 ZNF324 ZNF516 ZNF532 ZNF618 ZNF75D ZNF827 ZSCAN26

Column: pone.0127702.s003.xls-L-2695-Unnamed_1
Genes (232): ACADSB ACSL4 ACSS1 ACSS3 ADD3 ADGRL2 AGPS AJUBA AKAP12 AMACR ANG ANKMY2 ANP32E ANTXR2 APOBEC3C APOBEC3G APOC1 ARHGAP20 ARHGAP32 ARSJ ATPAF1 BAZ1A BBX BDH2 BICD1 BYSL CA14 CACHD1 CALM1 CAV1 CAV2 CCDC146 CCDC82 CCDC88A CCSER2 CDC42EP3 CDC42SE1 CDK1 CHKA CLIP4 COL4A6 COL9A2 CPQ CSTA CTSB CYP3A7 CYP4B1 DAPK1 DBNDD1 DMKN DNAAF2 DNAH5 DNAJC10 DRC11 ELF4 EMILIN3 ENC1 EPCAM ETV5 EYA4 FAM131C FAM217B FAM222B FBRSL1 FCHSD2 FERMT2 FGFR1 FGFR2 FZD4 FZD8 GABRB1 GARRE1 GASK1B GATA3 GCNT1 GJA1 GJB1 GLYATL1 GPRC5B GSTM2 GSTM4 GSTP1 GUF1 HFE HNRNPH3 HPN ID4 IL17RB IMPDH2 INAVA INPP5E INPP5F IPO4 ITGA2 ITGB8 KANK1 KATNAL1 KCTD9 KLHL29 KRT5 KYAT3 LAPTM4B LARP1B LDB3 LDHB LRP4 LSAMP MACROD1 MACROH2A1 MAML2 MAP1LC3B MAP2K3 MAP7 MAT2B MBNL2 MCC MGST3 MON1B MR1 MROH2B MTCH2 MTHFD2 MTURN MYL6 MYO6 MYOF NARS2 NASP NETO2 NFS1 NHS NIN NME1 NNT NPTX2 NSMAF NT5E NUDT3 OARD1 OLA1 OPTN OSBPL6 PAQR6 PARM1 PARP6 PBX1 PCDH9 PCDHGC3 PCSK6 PDE3B PDE4D PDS5B PEMT PGAP1 PGRMC1 PHF12 PLP2 PLPP3 PPARD PPARGC1A PPAT PRKCA PTPRZ1 PTRH2 PXDN RAB17 RAB34 RAB3IP RACK1 RALGAPA2 RARB RBFOX2 RBMS3 RCC1 REV3L RFK RGS10 RHOQ RND3 RNF175 ROPN1L RPL11 RPL14 RPL22L1 RPL6 RPL7L1 S1PR3 SEMA6D SGCB SH3RF1 SLC14A1 SLC16A2 SLC23A3 SLC24A5 SLC25A6 SLC4A5 SNAI2 SNX24 SP5 SPART SPOCK1 SSTR1 TACC1 TCEAL2 TCF7L1 THBS4 TIMCC TM7SF3 TMEM116 TMEM144 TMEM267 TMLHE TMT1A TMX4 TOP6BL TOR1AIP1 TRAF4 TRIM22 TRPS1 TSPAN13 UAP1 UGT1A1 VCL VEZF1 YAP1 YEATS4 YPEL1 ZFP36L2 ZNF25 ZNF324 ZNF711 ZNF829

Column: pone.0127702.s007.xls-Sheet1-Unnamed_0
Caption: in relation with prostate cancer with the clusters of genes can be found in **S7 Table**  Result of functional analysis.The details of eight clusters resulted from functional analysis using DAVID.(XLS)  Click here for additional data file
Genes (31): B3GALT4 CA9 CELF2 COL4A5 COL4A6 COL6A1 COL9A2 DPT GALNT3 GCNT1 HPN INO80B JAM3 MARF1 MOGS MYL6 MYL6B NDST2 NONO PFDN6 PRICKLE3 PTPRN2 RBPMS RGL2 SLC7A1 SVIL WBP4 ZBTB22 ZMYM3 ZNF217 ZSWIM8

Column: pone.0127702.s004.xls-CABk_result-Genes
Caption: genes are given in Table 5 (The list of genes can be found in **S4 Table**)  Coloured (α,β)-k-Feature Set problem Result.The list of 3190 combined probes and 1788 genes resulted after applying the Coloured (α,β)-k-Feature Set methodology on the combined dataset. Also another worksheet with the annotation result of 1788 genes.(XLS)  Click here for additional data file
Genes (691): ABCC8 ABCG2 ABL1 ACKR3 ACLY ACO1 ACOX2 ACSL3 ACSL4 ACSM1 ACTA1 ADGRL1 ADGRL2 ADH1B ADH1C AGR2 AHNAK2 AKR1A1 ALG8 ALOX15 AMD1 ANAPC5 ANGPT1 ANK3 ANKRD12 ANKS1A ANXA2 ANXA3 ANXA8L1 AP1S2 APOBEC3C APOBEC3G APOC1 ARAP1 ARHGEF2 ARHGEF6 ARRDC2 ARSB ASAH1 ASB9 ASPA ATF3 ATF4 ATG5 ATP1A2 ATP5F1D ATP8A1 ATP8B3 ATRNL1 ATXN3 AUH AURKB BCAM BCL11A BCL2 BCL3 BCLAF3 BHMT BICD1 BMP4 C14orf132 C2orf72 C7 CACNA1C CADM1 CADPS CALD1 CALM1 CAMKK2 CANX CAPZA2 CASP10 CAV1 CCDC124 CCK CCL3 CCL4 CCN1 CCND1 CCNF CCP110 CCR6 CCT8 CD163 CD2 CD200 CD2AP CD44 CD5 CD69 CD93 CDC42BPA CDK5R1 CDK6 CDK7 CDKN1B CDKN1C CELF1 CELF2 CES1 CFD CFH CGRRF1 CHD1L CHGB CHN1 CHN2 CHST2 CLDN4 CLDN8 CLIP2 CLU COL13A1 COL14A1 COL16A1 COL6A1 COL6A2 COL9A2 COLGALT2 CPD CPM CPZ CRACDL CRY2 CSF2 CSF3 CST1 CTDP1 CTNNAL1 CTNND2 CX3CR1 CXCL13 CXCR2 CXCR4 CYB5A CYLD CYP24A1 CYP27A1 CYP3A5 CYP3A7 DAPK1 DCBLD2 DDR2 DENND5A DGKD DHCR24 DHRS7 DNAJB5 DNAJB6 DNMT1 DNPH1 DPM2 DPT DPYD DTNA DUSP1 DYRK1A DYRK2 E2F6 EDN3 EEF1A1 EFEMP1 EFS EGR1 EGR2 EGR3 EIF4EBP2 ELAVL2 ELAVL4 ELF3 ELF4 ELK4 ELN EMP3 ENC1 ENPP2 EPB41L3 ERG ESR1 ETHE1 ETS2 ETV5 EXTL2 F10 F3 FAAH FABP5 FAH FAM107A FAM161A FAM171A1 FARSA FASLG FBP1 FBXL2 FCHSD2 FER FEZ1 FGFBP1 FGFR1 FGFR2 FGFR4 FKBP4 FLRT2 FMNL2 FMO5 FMOD FN1 FNTA FOS FOSB FOXF2 FOXJ2 FPR3 FSCN1 FSTL3 FUT2 FYN FZD7 G0S2 GADD45G GALNT3 GALT GAS1 GAS2L3 GAS6 GATA2 GATA3 GBP1 GBP2 GCNT1 GFPT1 GFUS GGTLC2 GJA1 GLRX GLRX3 GMDS GPM6A GPR161 GPRC5B GRK2 GRM5 GSDME GSTM1 GSTM3 GSTM4 GSTM5 GTF2H2 GUCY1A1 GUSB GYG1 GYPE H1-2 H2BC5 HAAO HAUS5 HAX1 HCLS1 HDC HDDC2 HEPH HEXIM1 HIP1R HIPK1 HLTF HMGCL HMGN4 HNRNPA3 HOMER2 HOXB2 HSBP1 HSPA2 ICA1 ID4 IDH1 IFI16 IFI30 IFITM1 IFITM3 IFRD1 IFT27 IGBP1 IGF1 IGLL1 IGLL5 IGSF1 IL10RA IL12RB1 IL1B IL1RN IL5RA IL7 IMPDH1 INPP1 INPP5D INSR IRAK3 IRS1 ISG20 ISLR ITGA5 ITGB1 ITSN2 JADE2 JAG1 JUN JUNB KANK1 KCNH2 KCNJ8 KCNN1 KCNS3 KCTD7 KDELR1 KDM5B KDR KIAA0513 KIF13B KLF6 KLK3 KSR1 LAMA2 LAMB1 LAMTOR5 LDHA LDHB LGALS1 LIMK2 LMO3 LPIN1 LRRC15 LSAMP LTBP4 LYPLA1 LYRM9 MANBA MAP3K8 MAP7 MAPKAPK3 MARK3 MAST3 MB MCCC2 MCM3 MDC1 ME1 MED21 MGST3 MID1 MID2 MLC1 MME MPHOSPH6 MPV17 MR1 MRPL12 MRPL58 MSMO1 MSX2 MT1B MT1F MT1X MTF2 MTMR3 MTMR9 MTX2 MYC MYDGF MYO6 MYO7A NAT1 NAV3 NCALD NCK2 NCOR2 NDUFAF1 NELL2 NFATC4 NID1 NIPSNAP1 NISCH NKX2-2 NLRP3 NNMT NOVA1 NPAS2 NPIPB3 NPY NPY5R NR0B2 NR3C1 NR4A1 NR4A2 NUAK1 NUP160 NUP210 OLFML1 OLFML2A OPTN OTUD3 P2RY2 PAPOLA PARM1 PARN PARVA PATZ1 PCDH1 PCDH11X PCDH7 PCDH9 PCSK5 PCSK6 PDGFRA PDIA4 PDK3 PDLIM5 PDPN PDZK1IP1 PENK PHOX2B PIK3R2 PITX1 PKD2 PKM PLA2G2A PLAAT3 PLCL1 PLOD2 PLPP2 PLPP3 PLS3 PNPT1 POLB POLR2H POLR2K POSTN POU6F2 PPEF2 PPM1H PPP1R15A PPP1R3C PPP1R7 PRDX2 PRIM2 PRKCB PROS1 PRPSAP1 PRSS1 PSG11 PSIP1 PSMA5 PSMB6 PSMD7 PSTPIP1 PTGDS PTP4A2 PTP4A3 PYCR1 RANBP17 RAP1A RARRES1 RBCK1 RBM34 RBP1 RBPMS RCAN2 RECK RGS1 RGS10 RGS16 RHD RHEB RHOBTB1 RIMBP2 RIOX2 RND1 RNF14 ROR2 RPL11 RPL26 RPL37A RPL6 RPLP1 RPN1 RPS15A RPS19 RPS29 RPS4X RPS9 RRAGB RSRP1 RTCB RUFY3 RXYLT1 RYK RYR2 S100A4 S100A7A S100A8 S100A9 S100P S1PR4 SACS SAG SAP18 SAT1 SAXO6 SBSPON SCFD1 SCML2 SDC3 SEC22B SEC61G SECTM1 SEL1L3 SEMA4D SEPHS2 SERINC5 SERPINA5 SERPINB5 SERPINE1 SERPINE2 SERPINF1 SF1 SFPQ SFRP1 SGCD SH3GLB1 SIK3 SIN3B SLC11A2 SLC16A2 SLC25A4 SLC25A6 SLC26A2 SLC29A2 SLC2A5 SLC39A8 SLC43A1 SLC4A4 SLC61A1 SLC7A1 SLC9A6 SMAD3 SMAD6 SMAD7 SMARCA4 SMARCAD1 SMARCC1 SMOX SMURF2 SMYD2 SNRPE SNX3 SNX7 SNX9 SOX4 SOX9 SPART SPEG SPINT2 SPOCK3 SPON1 SPRY2 SPRYD7 SPTSSA SRD5A2 SRM SRPX SRSF8 SS18 SSPN ST14 ST3GAL1 ST6GAL1 STAC STAR STAT3 STAT5B STIL STK38L STT3A STX12 STX2 SULT4A1 SYT11 TAOK3 TARP TBC1D3B TBL1X TCF21 TCL1B TERF1 TFCP2 TFE3 TFPI TFRC TGFB1I1 TGFB2 TGFB3 TGFBR3 THAP12 THBS4 THOC2 TLE2 TLL2 TM4SF1 TMED3 TMEM106C TMEM158 TMEM268 TMSB15A TNC TNFAIP8 TNFSF10 TNNC2 TNP2 TOB2 TOR1AIP1 TOX TOX3 TRA2B TRAF1 TRAF4 TRAF5 TRAK1 TRIB1 TRIM22 TRIM27 TRIM29 TRO TRPC1 TSBP1 TSPAN1 TSPAN6 TSPAN7 TSPAN8 TSPYL4 TTLL12 TUBA3D TUSC3 TXNIP TXNL4A UAP1 UBE2L3 UCHL1 UGDH ULK2 UNC13B USO1 USP11 USP12 UTF1 VAMP8 VDAC1 VDAC2 VRK1 VWA5A VWF WBP4 WDR18 WEE1 WFDC8 WIF1 WNT11 XPO6 XPOT YBX1 YIPF1 ZBTB18 ZBTB7A ZC2HC1A ZCCHC14 ZFP36L1 ZKSCAN1 ZNF134 ZNF175 ZNF217 ZNF280A ZNF280B ZNF350 ZNF423 ZNF516 ZNF532 ZNF593 ZNF623 ZNF710 ZNF827 ZNF91 ZWINT
